Gene lists read by software from the paper's tables and supplementary files (Rummagene). Names were converted to human gene symbols, whatever the organism studied; row order is not kept.

Genes (93): A2M ADH4 AGAP4 ALMS1 ALPK1 ANAPC16 AP2A1 ARHGEF1 ATF7IP ATP8B1 CCDC152 CDK13 CGAS CMBL COA8 DAP3 DAPP1 DBT DDX59 DIP2A DLGAP4 DYNC1H1 EGFR FAM161B FBXW12 FGFR1 GOT1L1 HAUS2 HBE1 INTS4 KLHL24 KLK4 KMT5C LPP LRRC40 MAP2K7 MEDAG MEIOC MFSD11 MINDY1 MZT2B NEK8 NLN NSUN6 NTS NUMBL OCIAD1 ORAI2 PAPPA PDCD6 PECR PGF PIGT POLR1B PRDX2 PRR11 PTGER1 QNG1 RASEF RHBDD1 RHBDD3 RIOK3 RPL35A RPL37A S100Z SCD5 SERPINB6 SLC22A3 SLC25A16 SLC35E1 SLF2 SLFN5 SPG21 TASL THUMPD3 TIMM8A TMC6 TMEFF2 TNFSF4 TRIM38 TSR1 TTL UACA UBQLN4 UBXN2A USP34 WDPCP XRCC2 ZC3H7B ZNF160 ZNF595 ZNF611 ZNF721
Column: MCB.00125-17_zmb999101588s3.xlsx-Table_S1-Unnamed_1
Caption: Supplemental material

Genes (1466): A2M ABCA2 ABCA7 ABCC9 ABCD3 ABCF2 ABCG4 ABHD12 ABHD17C ABHD18 ABHD2 ABHD3 ACACA ACKR3 ACP4 ACSL1 ACTG1 ACTN1 ADAM33 ADAMDEC1 ADAMTS5 ADAMTS6 ADAMTS9 ADAMTSL3 ADGRF4 ADGRL1 ADSS2 AFG2B AGAP4 AGMAT AGRN AGTRAP AHI1 AIFM2 AIM2 AJUBA AK5 AK8 AKAP8L AKAP9 AKR1B1 AKR1C1 AKT3 ALDH7A1 ALDOB ALG5 ALG8 ALKBH1 ALMS1 ALOX5AP AMH AMOTL2 ANAPC16 ANGPT1 ANK2 ANK3 ANKRD12 ANKRD13D ANKRD28 ANKRD50 ANKS3 ANTXR1 AOC2 AP4E1 AP5Z1 APBB3 APOA1 APOBEC3D APOC1 APOL2 APOL6 APOM APP ARFGEF2 ARGLU1 ARHGAP15 ARHGAP18 ARHGEF1 ARHGEF2 ARHGEF39 ARID2 ARID5A ARL15 ARL3 ARL5B ARL5C ARL6IP6 ARMC9 ARNT ARPC4 ARSA ARSK ART4 ASB7 ASNS ASPH ASPHD1 ASTN2 ASXL1 ATAD2 ATF6 ATF7IP ATL1 ATM ATP10D ATP1B1 ATP2B1 ATP5PO ATP6V0A2 ATP6V1H ATP8B1 ATRX AURKAIP1 AUTS2 AZI2 BABAM2 BACH2 BAG2 BAIAP2L1 BAZ1B BBC3 BBS10 BBX BCAM BCL11A BCL2L13 BEND7 BHLHE22 BICC1 BICD2 BLZF1 BMAL1 BNC2 BOLA2 BORCS8 BRD7 BRIP1 BST2 BTG1 BTG3 BTN2A2 BTNL3 C11orf96 C12orf56 C12orf75 C12orf76 C18orf54 C1R C1S C1orf21 C1orf54 C2orf72 C3orf38 C3orf52 C3orf70 C5orf22 C6orf118 C6orf163 C6orf52 C6orf89 C9orf40 C9orf72 CA11 CA9 CABP4 CACNA2D4 CADM1 CADM2 CALCOCO2 CALD1 CALM3 CALR CAMK2B CAMK2N1 CAMTA1 CAND1 CAPRIN1 CARD10 CARD8 CASP2 CAST CATSPER3 CATSPERE CATSPERT CAV1 CAV2 CC2D1B CCDC126 CCDC144A CCDC15 CCDC150 CCDC152 CCDC171 CCDC18 CCDC183 CCDC50 CCDC57 CCDC71L CCDC82 CCDC88A CCDC91 CCDC9B CCL28 CCL5 CCNC CCND1 CCNE2 CCNT1 CD200R1 CD274 CD40 CD53 CD58 CD74 CD84 CDA CDC20B CDC25C CDC42EP3 CDH10 CDK13 CDK9 CDKL3 CDYL2 CEACAM5 CELF2 CELF6 CELSR2 CEP126 CEPT1 CFAP410 CFAP69 CGAS CHAC2 CHI3L2 CHMP1B CHPF CHRNA9 CHST1 CHST2 CHST3 CIDEC CIMAP3 CINP CIP2A CIRBP CITED1 CLASP2 CLCN5 CLDN18 CLDN8 CLEC2B CLEC4E CLEC7A CLN6 CLOCK CLTA CLU CMAS CMBL CMPK2 CMTM6 CMTM7 CNOT6 CNPY2 CNTLN COA8 COG7 COG8 COL11A2 COL1A1 COL3A1 COL6A2 COMMD9 COPA COPS8 CORO1A COX4I1 COX4I2 CP CPNE2 CPPED1 CRAMP1 CREBZF CRTAM CSF1 CSNK1E CSTB CTCF CTH CTSB CTSZ CTTN CUL4A CUZD1 CYB561 CYLD CYP1A2 CYP20A1 CYP2A6 CYP2D6 CYP2U1 CYP3A4 CYP8B1 CYSLTR1 DAP3 DAPK3 DAPP1 DBT DCAF17 DCAF7 DCLRE1C DCN DCUN1D2 DCUN1D4 DCUN1D5 DDHD1 DDX17 DDX42 DDX54 DDX59 DDX60L DENR DEPDC7 DESI2 DGKE DHFR DHFR2 DHRS2 DIO2 DIP2A DLGAP4 DNAH1 DNAH3 DNAI1 DNAJB4 DNAJC22 DNAJC24 DNAJC27 DNAJC4 DNAL1 DNASE2 DNM2 DOCK5 DORIP1 DRC8 DRD2 DSC2 DSPP DST DTL DTNA DTWD1 DTYMK DUSP9 DYNC1H1 DYNC2H1 DYNC2LI1 DYNLT3 DYRK1A DZIP3 EDN1 EDNRB EEF1D EFCAB6 EFNA1 EFNA5 EFNB3 EFR3A EGFR EHD1 EHD4 EIF1AD EIF3H EIF3M ELK4 ELP2 EML6 ENAH ENC1 ENDOD1 EPHA3 ERC1 ERCC2 ERCC4 ERGIC2 ERP44 ERVK3-1 ETFBKMT ETNK1 ETS1 ETV5 EXOC3 EXOC3L2 EXOC4 EXOSC3 EXT1 EZH1 F11R F2R F2RL2 F7 FA2H FAAP20 FAAP24 FAHD2A FAM117A FAM120AOS FAM133A FAM149B1 FAM161B FAM171B FAM184A FAM186A FAM204A FAM78B FAM91A1 FANCA FANCB FANCD2 FANCL FANCM FANK1 FARP1 FAT3 FAXC FAXDC2 FBN1 FBXO11 FBXO15 FBXO32 FBXO36 FBXO42 FBXO5 FBXO9 FBXW12 FCER1G FCF1 FCRL3 FCRL4 FDFT1 FGFR1 FH FHDC1 FKBP10 FKBP14 FKRP FLNB FLRT3 FMNL2 FNDC3B FOSB FOXP1 FRAT1 FRMD4A FUCA1 FUNDC2 FUT2 FUT3 FZD3 FZR1 G3BP1 G3BP2 G6PC2 GABRB2 GAL GALM GALNT3 GALNT8 GAPDH GAPVD1 GAREM1 GART GASK1B GATA2 GATAD2A GBP6 GCNA GCNT7 GDF15 GFM2 GFOD2 GJA1 GJC1 GK GLI3 GLIPR1 GLIPR1L1 GLRB GLS GM2A GNAL GNGT1 GNL1 GNL3L GOSR2 GOT1L1 GP6 GPANK1 GPATCH2 GPATCH4 GPBP1L1 GPC1 GPLD1 GPR155 GPR161 GPR39 GPR87 GPRIN2 GPX2 GRB7 GREB1L GRSF1 GSPT1 GSTCD GSTM3 GTF2A2 GTF2H3 GTPBP10 GTPBP8 GTSE1 GUCA1B H1-0 H1-2 H2AP H2BC9 HABP2 HAPLN3 HAUS2 HBB HBE1 HBEGF HCFC2 HCN4 HDAC11 HDGFL1 HEATR5A HELB HELLS HERC4 HERC6 HES6 HEY1 HFE HHIPL2 HID1 HINT3 HIPK2 HIRIP3 HIVEP2 HLA-DPA1 HLA-DPB1 HMGCR HNMT HNRNPLL HNRNPM HNRNPU HOGA1 HOMEZ HOXA13 HOXA6 HOXC10 HOXC6 HOXC8 HPS4 HR HSDL2 HSF2 HSPA14 HTR2A HTR7 HUS1B HUWE1 HYDIN ICA1 ID2 ID4 IER3 IER5L IFI16 IFIH1 IFIT2 IFIT3 IFITM1 IFITM2 IFITM3 IFNAR1 IFT122 IFT80 IGFBP6 IKZF2 IKZF5 IL1R2 IL1RAP IL4R ILRUN IMMP1L INHBC INO80C INPP4A INTS4 INTS7 IQCN IQGAP3 IREB2 IRS4 ISYNA1 ITFG1 ITGA9 ITGB5 IVD IVNS1ABP JMY JRK JUP KAT6B KATNBL1 KATNIP KAZN KCNA1 KCNC3 KCNJ14 KCNMA1 KCNQ2 KCNQ3 KCTD17 KIAA1755 KIDINS220 KIZ KLC1 KLF2 KLF5 KLF7 KLF9 KLHL20 KLHL24 KLHL26 KLK11 KLK7 KLK8 KLRC3 KMT2C KNOP1 KPNA5 KRT13 KRT7 KRTAP7-1 KRTCAP2 L3MBTL1 LAMA3 LAS1L LATS2 LCA5 LCA5L LCN12 LDAF1 LDAH LDB3 LETM1 LGALS1 LHFPL6 LHX1 LILRA2 LIMD1 LINGO1 LINS1 LIPG LIPH LMF1 LNP1 LOXL4 LPCAT4 LPP LPXN LRP10 LRPAP1 LRRC17 LRRC23 LRRC27 LRRC34 LRRC39 LRRC40 LRRC41 LRRFIP1 LRRIQ3 LSM3 LTB LTBP1 LUC7L LURAP1 LY6E LYRM7 LYRM9 LYSMD4 LYST LYZ LZIC MACF1 MAMSTR MAN1A2 MAP2K5 MAP2K7 MAPK1 MAPK10 MAPK11 MAPK3 MAPKAP1 MAPT MARCKS MBD2 MBOAT1 MBTD1 MCHR1 MCL1 MCM10 MCM4 MCOLN3 MCTP1 ME3 MED17 MED7 MED8 MEF2D MEGF10 MEIOC METRNL METTL15 METTL16 METTL18 METTL25 METTL3 MEX3C MFAP3 MFAP5 MFN2 MFSD11 MGP MIA2 MICAL3 MICALL2 MID2 MINDY1 MLLT10 MMEL1 MMP12 MMP16 MMRN2 MNS1 MOCS2 MON1A MORF4L1 MPP2 MPZL1 MPZL2 MRPL30 MRPL57 MRPS25 MRPS30 MRTO4 MT-ATP6 MT-CO2 MT-ND6 MT1X MT2A MTAP MTCH2 MTG1 MTMR6 MTRES1 MTRF1 MTX3 MUC1 MYBL1 MYBPH MYDGF MYH15 MYL12A MYL6 MYNN MYO10 MYO15A MYO19 MYO5C MYO6 MYOF MZT2B N4BP1 NAA30 NAAA NABP1 NADK NAGK NAGS NALF2 NAMPT NAT16 NAV1 NBPF1 NCAM1 NCOA2 NCS1 NDNF NDOR1 NEBL NECTIN1 NEDD4L NEDD9 NEK8 NFIA NFKBIZ NFRKB NFX1 NGEF NHLH2 NIPAL1 NKAPD1 NKD2 NKTR NLN NMU NOCT NOS3 NOTCH2 NPM1 NR2C1 NR4A2 NRDC NRIP1 NSD1 NSF NSRP1 NSUN6 NTRK3 NTS NUB1 NUCKS1 NUDT10 NUDT11 NUMBL NXNL2 NXPE1 OASL OAZ2 OCIAD1 OCLN ODAD3 ODF2 OGFR OGT OLA1 OLIG1 OLR1 OPA1 OPA3 OPHN1 ORAI2 ORMDL2 OSBP OSBPL10 OSBPL3 OSCAR OSGIN1 OSMR OSTM1 OTUD5 OTULIN OTULINL OVOL2 P3H3 PANX2 PAPPA PAPSS2 PARP11 PARS2 PARVA PAX2 PCBP2 PCDH7 PCGF5 PCMTD1 PCNX2 PCNX3 PCOLCE2 PDCD6 PDCL PDE4C PDE4D PDE4DIP PDPR PDZD8 PECR PEX13 PEX16 PGAP1 PGF PGGT1B PHC3 PHF20L1 PHF21A PHF6 PHLDA1 PHLDA2 PHLDA3 PHRF1 PHTF1 PHYHIPL PIGM PIGT PILRA PIP4K2A PIPOX PIR PLAAT3 PLCE1 PLEKHA5 PLEKHA8 PLSCR1 PML PNN PODNL1 POGZ POLA2 POLB POLK POLR1B POLR3G POM121 POMT2 POP1 PP2D1 PPARA PPARG PPDPF PPFIBP1 PPIA PPIL2 PPIL6 PPM1A PPM1E PPM1M PPM1N PPP2R2D PPP3CC PRDM16 PRDX2 PREPL PRF1 PRICKLE2 PRKAA1 PRKACB PRKAG2 PRKAR2A PRKAR2B PRKCB PRKD2 PRNP PROM2 PROS1 PRR11 PRR14L PRRX1 PRSS22 PRSS35 PSG1 PSMD11 PTBP3 PTGER4 PTGFRN PTGIS PTHLH PTK7 PTPN1 PTPN14 PTPN2 PTPN7 PTPRA PTPRK PTPRO PUS10 PUS7L PYHIN1 QKI QPRT QTGAL RAB10 RAB11FIP1 RAB30 RAB39B RAB40C RAC2 RAD50 RAD52 RAD9B RALGPS1 RANGAP1 RAP1GDS1 RAPH1 RASEF RBL1 RBM25 RBM34 RBM4B RBM5 RBMS2 RBMS3 RC3H1 RCHY1 RCN3 RECK RETREG1 REXO2 RFESD RFLNB RFPL2 RFPL3 RFTN2 RGS12 RHBDD1 RHEB RHOB RHOF RIMS2 RIN3 RIOK3 RMI1 RND3 RNF115 RNF185 RNF207 RNF217 RNF32 RNF41 RNGTT RNH1 ROBO1 RORA RP9 RPAIN RPL10A RPL12 RPL18A RPL19 RPL22 RPL23 RPL23A RPL27A RPL28 RPL31 RPL32 RPL35 RPL35A RPL37 RPL37A RPL38 RPL41 RPL7 RPL9 RPLP0 RPLP1 RPS10 RPS11 RPS12 RPS14 RPS15 RPS15A RPS16 RPS18 RPS19 RPS21 RPS23 RPS24 RPS27 RPS27A RPS28 RPS29 RPS4X RPS5 RPS6 RPS6KA2 RPS7 RPUSD1 RPUSD3 RREB1 RRP12 RSAD2 RSKR RUNX2 RWDD2B RXRA S100A10 S100A14 S100A4 S100A6 S100A8 S100PBP S100Z SAC3D1 SAMD9 SAMHD1 SAPCD2 SAR1B SBF2 SCAF11 SCAF4 SCAI SCARB2 SCD5 SCN11A SCRG1 SDE2 SEC14L5 SEL1L3 SEMA3C SENP2 SENP3 SERPINA1 SERPINA3 SERPINB6 SESN2 SETD2 SF3B2 SFTPB SGO1 SGTB SH2D3A SH3RF1 SHB SHOX2 SIGIRR SIGLEC11 SIK3 SIM2 SIRAL1 SKAP2 SKI SLC12A4 SLC17A7 SLC17A9 SLC1A4 SLC22A3 SLC23A2 SLC23A3 SLC25A13 SLC25A15 SLC25A16 SLC25A30 SLC28A3 SLC2A3 SLC30A5 SLC30A8 SLC35A2 SLC35B3 SLC35B4 SLC35D4 SLC35E1 SLC35F1 SLC38A1 SLC38A9 SLC39A9 SLC44A1 SLC4A7 SLC52A3 SLC5A5 SLC60A2 SLC6A16 SLC7A1 SLC9B1 SLF1 SLFN5 SMAD5 SMARCA4 SMCHD1 SMG7 SMIM13 SMIM7 SMURF1 SMURF2 SNAP23 SNAPC3 SNORC SNTB1 SNTB2 SNX13 SOBP SOCS1 SOCS3 SORBS3 SOX8 SP110 SPATA6 SPG21 SPG7 SPIN4 SPINDOC SPMIP4 SPN SPOP SPTAN1 SPTLC2 SREBF2 SREK1 SRPRA SRPX SRSF1 SRSF10 SRSF7 SRSF8 SSH2 SSR3 SSTR2 STAM2 STAT5B STC1 STIM2 STING1 STIP1 STK10 STK11 STK38 STK38L STKLD1 STOML1 STRA6 STXBP3 STXBP4 STYK1 STYXL1 SUCLG2 SUN1 SUZ12 SYMPK SYNJ2 SYTL2 SYTL5 TACSTD2 TAF1A TAF1B TAF6L TAF8 TAF9B TANK TASL TBC1D13 TBX2 TBX6 TCAF2 TCEANC TCF20 TCF4 TCF7 TDRD9 TENT2 TESC TEX10 TEX9 TFAM TFCP2 TFDP2 TGFBR1 TGIF1 THAP2 THAP5 THAP6 THRA THTPA THUMPD3 TIMM8A TIMP1 TK2 TLCD2 TLE1 TLE4 TLE6 TLK1 TM4SF1 TM6SF1 TM9SF1 TMCC1 TMCC3 TMED4 TMEFF2 TMEM106B TMEM126B TMEM129 TMEM138 TMEM145 TMEM151B TMEM170B TMEM207 TMEM212 TMEM219 TMEM38B TMEM41B TMEM50B TMEM64 TMEM65 TMEM9B TMF1 TMSB10 TMSB4X TMTC4 TMX3 TNFSF10 TNFSF4 TNFSF8 TNKS2 TNNI3K TNPO1 TNRC6B TOM1 TPBG TPCN2 TPM1 TPM3 TPT1 TRA2B TRAF1 TRAF4 TREML4 TRERF1 TRIM13 TRIM15 TRIM27 TRIM38 TRIM4 TRIM62 TRIM73 TRIR TRMT10A TRMT1L TRNT1 TSC22D4 TSEN15 TSHZ3 TSLIG3A TSPAN13 TSR1 TTLL4 TTLL5 TTYH2 TUBB1 TUBB2B TUBE1 TUG1 TWIST1 TYW5 UACA UBASH3B UBC UBE2D4 UBE2L6 UBQLN4 UBTF UBXN2A UGCG UNC45A UNC5B UQCC1 UROS USP15 USP34 USP37 USP42 USP46 USP49 USP5 USP6 VAPA VAX2 VDAC3 VEZT VGLL4 VIM VPS36 VSX1 VXN WDHD1 WDPCP WDR4 WIPF3 WNK3 WNT6 WRAP73 WT1 WTAP WWOX WWP2 XAF1 XPNPEP3 XRCC2 XRN1 XXYLT1 XYLT2 YIPF4 YIPF5 YTHDC2 YY1 ZBED3 ZBTB10 ZBTB20 ZBTB21 ZBTB24 ZBTB38 ZBTB43 ZC3H11A ZC3H12D ZC3H7B ZCCHC12 ZDHHC13 ZDHHC5 ZFAT ZFP42 ZFYVE9 ZKSCAN2 ZMYM2 ZMYM3 ZMYM6 ZNF114 ZNF160 ZNF182 ZNF185 ZNF200 ZNF207 ZNF222 ZNF226 ZNF230 ZNF232 ZNF277 ZNF33A ZNF341 ZNF346 ZNF385A ZNF396 ZNF416 ZNF442 ZNF445 ZNF467 ZNF486 ZNF506 ZNF526 ZNF543 ZNF547 ZNF555 ZNF557 ZNF559 ZNF567 ZNF592 ZNF608 ZNF611 ZNF613 ZNF623 ZNF638 ZNF669 ZNF681 ZNF688 ZNF721 ZNF736 ZNF780A ZNF793 ZNF823 ZNF843 ZNF850 ZNF879 ZRANB3 ZSCAN9 ZXDC
Column: MCB.00125-17_zmb999101588s1.xlsx-Table_S2-Unnamed_1
Caption: Supplemental material

Paper: PMC5574049
